Gene lists read by software from the paper's tables and supplementary files (Rummagene). Names were converted to human gene symbols, whatever the organism studied; row order is not kept.

Genes (1212): AADAC AANAT ABCA4 ABCB11 ABCC2 ABCD1 ABCG5 ABCG8 ABHD12B ABTB3 ACAD11 ACAP1 ACAT1 ACE ACE2 ACKR2 ACKR4 ACOT12 ACSL6 ACSM3 ACTL8 ACVRL1 ACY3 ADA ADAM19 ADAM8 ADAMTSL5 ADGB ADGRB2 ADGRF4 ADGRG4 ADGRG5 ADGRG7 ADIRF ADM ADORA2A ADORA2B AFF2 AFF3 AGAP2 AGMO AGXT AGXT2 AHCYL2 AIFM3 AIM2 AK1 AKR1C4 ALDH3A1 ALDOB ALDOC ALOX5 ALPG ALPI ALPK2 AMACR ANGPTL4 ANGPTL6 ANKDD1B ANKRD22 ANKRD29 ANKRD33B ANKRD44 ANKRD55 ANO6 ANPEP ANXA2R ANXA8 AOAH APBA1 APBB1IP APOA1 APOA4 APOA5 APOB APOBEC1 APOBEC2 APOBEC3A APOBEC3B APOBR APOC2 APOC3 APOM AQP1 AQP10 AQP3 AQP8 AREG ARG2 ARHGAP25 ARHGAP30 ARHGAP44 ARHGAP8 ARHGAP9 ARHGDIG ARHGEF6 ARMH1 ART4 ARTN ASAH2 ASAP3 ASB11 ASPA ASPDH ATP10B ATP13A4 B3GALT1 B4GALNT3 BACH2 BANK1 BASP1 BATF BCAS1 BCAS4 BCL2A1 BCL6 BDKRB1 BEGAIN BEND4 BEST2 BEST4 BLK BLNK BNC2 BSG BST1 BTK BTLA BTNL2 C12orf56 C16orf54 C17orf78 C1orf105 C1orf141 C2 C3 C3orf85 C5orf52 C8G C9orf152 CA1 CA12 CA2 CA4 CA7 CA9 CABP7 CALHM6 CALY CAMP CAPN8 CARD11 CARD6 CARMIL2 CBS CCDC69 CCK CCL17 CCL21 CCL22 CCL25 CCL28 CCR6 CCR7 CCR9 CD177 CD180 CD19 CD1A CD1C CD24 CD247 CD27 CD28 CD37 CD38 CD3D CD3E CD40 CD40LG CD48 CD5 CD52 CD53 CD6 CD69 CD72 CD74 CD79B CD82 CD83 CD84 CD8B CD8B2 CD9 CDK5R1 CDKN2A CDR2L CDYL2 CEACAM1 CEACAM18 CEACAM20 CEACAM21 CEACAM3 CEACAM5 CEACAM6 CEACAM7 CEACAM8 CEBPE CELF4 CEP85L CERKL CERS4 CETP CFAP221 CFB CFI CFP CFTR CGREF1 CHI3L2 CHN2 CHRFAM7A CHRM4 CHRNA1 CHRNA7 CHST4 CIDEB CIDEC CIITA CIMIP2C CKB CLCA4 CLCN1 CLDN15 CLDN2 CLDN23 CLEC17A CLEC20A CLEC2D CLEC4M CLIC6 CLMN CLU CNMD CNNM4 CNR1 CNR2 COL4A3 COL6A5 CORO1A COX6A2 COX6B2 CPA2 CPA6 CPM CPNE6 CPNE7 CPNE8 CPO CPS1 CR1 CR1L CRABP1 CREB3L3 CRIP3 CRISP1 CRISP2 CRYAA CSF2RB CTLA4 CTSH CTSV CUBN CWH43 CXCL5 CXCL6 CXCR4 CYBRD1 CYP27A1 CYP2B6 CYP2C18 CYP2C19 CYP2C9 CYP2D6 CYP2U1 CYP3A4 CYP3A7 CYP4A11 CYP4F2 CYTIP DAB1 DAO DAPP1 DBH DBP DCDC2 DEFA5 DEFA6 DEFB131A DENND2A DHDH DHRS7C DHRS9 DIO3 DIRAS2 DKK4 DMBT1 DMRT2 DNAI4 DNAJB13 DNAJC5B DNASE1 DNASE2B DNM1 DNMT3L DOCK2 DOK3 DPEP1 DPEP2 DPP10 DPP4 DPT DSG3 DTHD1 DTX1 DUSP2 EBF1 EBI3 ECEL1 ECM2 EDIL3 EDN2 EFNA3 EFNA5 EGF EGR3 EHF ELMO1 ELOVL5 ELOVL6 EMB EML6 EMP1 ENPEP ENPP7 ENTHD1 ENTPD3 EOMES EPB41L1 EPCIP EPHB6 EPN3 EPOP EPS8L1 ERICH3 ERICH4 ERN2 ESM1 ESPL1 ESPNL ESRP1 ESRP2 ESRRG ETHE1 EVL EVX1 EXPH5 F10 F11 F7 FABP2 FABP3 FABP6 FADS2 FADS6 FAM151A FAM162A FAM163B FAM167A FAM216B FAM25C FAM25G FAM3B FAM3C FAM3D FAM78A FBP1 FBXO2 FBXO27 FCAMR FCER2 FCMR FCRL1 FCRL2 FCRL3 FCRL4 FCRLB FFAR1 FFAR4 FGB FGD2 FGD3 FGF18 FGF19 FGFBP1 FGR FIBCD1 FLI1 FLVCR1 FMNL1 FMNL3 FMO1 FMO2 FNDC1 FNIP2 FOLH1 FOXD1 FOXD2 FOXE3 FOXI2 FOXJ1 FOXN1 FOXP3 FREM1 FSIP1 FSIP2 FUOM FUT7 FXYD3 FXYD7 FYN FZD8 FZD9 G0S2 GABRP GAL3ST2 GALNT13 GALNT14 GAPT GAREM2 GATA3 GATA4 GATA5 GATM GCHFR GCNT4 GGH GGN GHRHR GIMAP4 GIMD1 GIPC1 GJA4 GJA9 GLB1L2 GLRA2 GLRA3 GLTPD2 GNAT3 GNE GNG8 GOLGA7B GOLM1 GOLT1A GP1BA GP2 GP9 GPD1 GPER1 GPR132 GPR15LG GPR174 GPR18 GPR183 GPR37L1 GPR65 GPRC5A GPRC5D GPSM3 GRAMD1B GRAP GRAPL GREB1L GRIA4 GRK3 GRM8 GSDME GSTA1 GSTA2 GTSF1 GTSF1L GZMK H2AC7 H4C6 HAAO HABP2 HAPLN2 HAPLN3 HAPLN4 HAVCR1 HCLS1 HEBP1 HEMGN HES5 HHEX HIGD1A HK2 HLA-DMA HLA-DMB HLA-DOA HLA-DOB HLA-DQB2 HLA-DRA HLA-DRB1 HLA-DRB5 HLF HMGCS2 HOXA11 HOXA13 HOXC10 HOXC11 HOXC4 HOXC6 HOXC8 HOXC9 HOXD10 HOXD11 HPCAL4 HRCT1 HRH2 HS3ST3A1 HS3ST6 HSD3B1 HSF5 HTN3 HTR1D HTR3A HVCN1 HYCC1 ICOS IDO1 IER3 IFITM5 IFNE IGLL1 IGSF23 IKZF1 IKZF3 IL10RA IL12RB1 IL16 IL1R2 IL20RA IL21R IL23R IL24 IL27 IL27RA IL2RA IL36R IL4I1 IL7R ILDR1 INPP5D INSL5 IPCEF1 IQCM ITGAL ITGAM ITGAX ITIH3 ITK ITLN2 ITM2C JAK3 KANK4 KCNE2 KCNG2 KCNH4 KCNH6 KCNJ13 KCNJ16 KCNJ2 KCNJ3 KCNJ4 KCNK12 KCNQ3 KCNQ5 KCP KDM8 KEL KHK KIAA0319 KIFC3 KISS1 KLF4 KLF7 KLHDC7B KLHL14 KLHL5 KLHL6 KLK12 KLK15 KLK3 KMO KNL1 KPNA7 KRT14 KRT72 KRT81 KRTAP13-2 KYAT1 KYNU LAMB4 LAMC3 LAMP3 LANCL3 LAT2 LBH LCK LCN10 LCNL1 LCP1 LCT LDHD LEAP2 LEF1 LEFTY1 LGALS9B LGALS9C LGI4 LHFPL7 LIMD2 LIN7A LINGO3 LIPA LIPE LIPH LITAF LMTK1 LMTK3 LOC102724652 LPAR3 LPGAT1 LPL LRAT LRFN4 LRRC9 LRRN2 LTA LTB LTBP2 LUZP2 LY6G6C LY86 LY9 LYL1 LYPD1 LYPD6B LYPD8 MAB21L3 MAF MAGIX MAL2 MALRD1 MAOB MAP3K7CL MAP4K1 MAPRE3 MARCHF1 MB21D2 MED12L MEF2B MEP1B MESP2 MFNG MFSD2A MFSD6L MGAM MGAT3 MLIP MLN MLXIPL MME MMP20 MMP24 MMP7 MMP9 MOBP MPP1 MPZL2 MRO MS4A10 MS4A12 MS4A15 MS4A18 MS4A8 MST1 MSX2 MT1B MT3 MTNR1A MTTP MUC1 MUC12 MUC17 MUC20 MUC4 MUC5B MUSK MX2 MXI1 MYBL1 MYBPC1 MYBPC2 MYL2 MYL4 MYO1G MYOF MYPN MYRFL NAALADL1 NAGS NAT8 NCF1 NCKAP1L NCR3 NDNF NEB NELL2 NFATC1 NIBAN3 NKX1-2 NKX3-1 NLRC3 NLRP1 NLRP6 NOG NOX1 NPB NPC1L1 NPHS1 NPY1R NPY2R NR0B2 NR1H4 NR1I3 NRAP NRARP NRK NTS NUGGC NUPR1 NUPR2 NWD2 NXF3 NXPE1 NXPE2 NXPE3 NXPE4 OAT OIT3 OR2I1 OR2W3 OR51E2 OR52N4 ORAI2 OSBPL6 OSR2 OTC OTOP2 OTOP3 OXER1 OXT P2RX2 P2RX5 P2RY10 P2RY12 P2RY8 P3H2 PADI1 PADI2 PARM1 PARP15 PARVG PAX5 PCDHAC1 PCED1B PCSK6 PDCD1 PDE1B PDE4B PDE6A PDE6B PDE6G PDIA2 PDZD7 PDZK1 PEPD PFKFB4 PGGHG PHACTR1 PHEX PHYHIPL PIGR PIGZ PIK3C2G PIK3CD PIK3CG PIP PIPOX PITPNM3 PIWIL1 PKHD1L1 PKIB PKLR PKP1 PKP2 PLA2G10 PLA2G12B PLA2G1B PLA2G2F PLAAT3 PLAC8 PLAG1 PLAUR PLB1 PLCD1 PLCD3 PLCE1 PLCG2 PLD4 PLEK PLEKHG2 PLEKHO1 PLEKHS1 PLIN2 PMP22 PNMA3 PNOC POSTN POU2AF1 POU2F2 POU3F1 PPARG PPM1K PPP1R14C PPP1R16B PPP1R18 PRAP1 PRDX6 PRKAA2 PRKCB PRKCG PRODH PROM2 PROSER2 PRR5-ARHGAP8 PRRT1B PRSS2 PRSS23 PSMA8 PTGDR PTGDS PTGES3L-AARSD1 PTGR1 PTPN7 PTPRC PTPRCAP PTX3 PVRIG PXDC1 PYGB PYGL PYHIN1 QSOX1 RAB29 RAB33A RAB39B RAB8B RAC2 RAET1L RAMP1 RASA4 RASAL3 RASGRF1 RASGRP1 RASGRP2 RASSF2 RASSF5 RBP2 RBP3 RCSD1 REEP6 REG1A REG1B REG3A REG3G REG4 RERGL RETREG1 RFTN1 RGL3 RGS13 RGS16 RGS19 RGS2 RHBDL2 RHBG RHOBTB2 RHOH RHOV RIC3 RIMKLA RIMS2 RIPOR2 RMDN3 RNF223 RNF224 ROBO1 ROBO2 ROPN1 RPL10L RTP5 RUNX3 S100P S100Z S1PR2 S1PR3 S1PR4 SAMD13 SAMSN1 SASH3 SATB2 SCEL SCGB2A1 SCIMP SCNN1A SCNN1B SCNN1D SCNN1G SCT SEC14L2 SEC16B SEC22C SELENBP1 SELL SEMA3G SEMA6C SEMA7A SEPTIN1 SERINC5 SERPINA1 SERPINA3 SERPINA5 SERPINA6 SERPINA7 SERPINB5 SERPINF2 SFN SFRP5 SFTPA2 SFXN3 SH2B2 SH2D1A SH2D3C SHBG SHISA8 SHROOM2 SI SIGLEC10 SIGLEC12 SIGLEC5 SIRPA SIRPB1 SIRPG SIT1 SLA SLAMF6 SLC10A2 SLC13A1 SLC15A1 SLC16A1 SLC16A4 SLC17A8 SLC1A2 SLC1A7 SLC22A3 SLC22A4 SLC22A7 SLC23A1 SLC23A3 SLC25A15 SLC26A2 SLC26A3 SLC28A1 SLC2A10 SLC2A2 SLC2A5 SLC2A7 SLC30A10 SLC34A2 SLC34A3 SLC35E4 SLC3A1 SLC43A2 SLC45A2 SLC4A4 SLC4A7 SLC4A9 SLC52A1 SLC5A1 SLC5A11 SLC5A12 SLC5A2 SLC5A4 SLC5A8 SLC5A9 SLC60A1 SLC6A13 SLC6A19 SLC6A20 SLC6A4 SLC6A6 SLC7A7 SLC7A9 SLC8A1 SLC9A2 SLC9A4 SLC9A7 SLPI SMAGP SMCO2 SMIM24 SMLR1 SNN SNX10 SNX20 SNX22 SOAT2 SOX6 SP140 SP5 SP8 SPAG1 SPAM1 SPANXN3 SPIC SPINK4 SPINK5 SPMIP10 SPOCK1 SPOCK2 SQOR SSUH2 ST3GAL2 ST3GAL4 ST6GAL2 ST6GALNAC6 STAP1 STEAP1 STMN2 STMND1 STRA6 STX1B SULT1E1 SULT2A1 SULT2B1 SUSD2 SUSD3 SV2B SVOPL SYTL4 TAC1 TAGAP TASL TBC1D10C TBC1D26 TBPL2 TBX3 TCEA2 TCF4 TCF7 TCL1B TCN2 TDO2 TDRD12 TESPA1 TEX11 TF TFAP2C TFCP2L1 TFEC TFPI TGM2 THBS1 TIGD3 TIGIT TINCR TKFC TLE2 TLL1 TLR10 TLR6 TLR9 TM4SF1 TM4SF20 TM4SF4 TM4SF5 TM6SF2 TMC8 TMEM131L TMEM154 TMEM156 TMEM163 TMEM171 TMEM178B TMEM198 TMEM229A TMEM25 TMEM252 TMEM41A TMEM63C TMEM72 TMEM74B TMEM92 TMPRSS15 TNF TNFRSF10C TNFRSF13C TNFRSF8 TNFRSF9 TNFSF13B TNFSF15 TNFSF8 TNNT3 TNR TP53INP2 TRAF1 TRAF3IP3 TRAT1 TREH TREM2 TREML2 TRIM22 TRIM50 TRIM58 TRIM7 TRNP1 TRPM6 TSPAN1 TSPO2 TTC24 TTC36 TTC39A TTC9 TTPA TUBB2B TXLNB UBASH3A UBD UGP2 UGT1A1 UGT1A3 UGT1A4 UGT1A5 UGT1A9 UGT2B10 UGT2B7 UGT3A1 UNC5CL UNC5D UNC93A USH1G USP44 VCAM1 VEPH1 VLDLR VNN1 VPREB3 VPS37D VSIG2 VSNL1 VSTM2A VWA3B WAS WDFY4 WDR49 WFDC2 WIPF1 WIPF3 WNK4 WNT16 WNT3 WNT9B WSCD2 XKR9 XPNPEP2 ZAP70 ZBED2 ZBTB10 ZBTB32 ZBTB7C ZCCHC18 ZIK1 ZNF385B ZNF488 ZNF575 ZNF804A ZNF831 ZP2
Column: 12943_2024_2159_MOESM7_ESM.xlsx-Table_S4-Supplementary_Table_S4_Differentially_expressed_genes_between_the_colorectum_and_terminal_ileum_of_healthy_individuals

Genes (330): ABCA8 ACKR4 ACOT12 ACTG2 ADAMTS1 ADAMTSL3 ADRA2A AGMO AHNAK2 ALDH1A2 ALDH1L1 ALDH3A1 ALDOB ALDOC ALPK3 ANGPTL1 ANO6 ANPEP AOC3 APBA1 APCDD1L APOBEC1 APOBEC3A APOBEC3C APOD AQP8 ARG2 ARSJ ARTN ASIC2 AXDND1 B3GALT5 B3GNT7 B4GALNT2 BCHE BMF BRINP2 C13orf46 C14orf180 C8orf33 CA1 CACNG4 CAP2 CAPN11 CAPN13 CASQ2 CCDC152 CCDC170 CCDC80 CCN1 CCN3 CDHR1 CDKL2 CELA3A CELA3B CFAP91 CFC1 CFH CFI CGNL1 CHRDL1 CHST5 CIMAP1C CKB CLCNKB CLDN8 CLGN CNN1 CNTFR CNTN1 COCH COL12A1 COL5A3 CPA6 CPB1 CRIP3 CRYBA2 CYP2B6 CYP2C18 CYP2C19 CYP2W1 CYP3A4 CYP4F8 DCDC2 DEFA5 DEFA6 DES DPEP1 DPP6 DRD5 DSCAML1 DUSP21 EFEMP1 EPHA3 ERBB4 ESRRG ETNK1 EVX1 EYA2 F11 FABP6 FAM163B FAM25C FAM25G FAM3B FBP2 FETUB FEV FFAR4 FGF13 FHL1 FIBCD1 FMN2 FMOD FN1 FOXA2 FOXN1 FOXQ1 FRAS1 FREM1 GAL3ST1 GATA5 GCG GCNT2 GDPD3 GHR GJB3 GJB4 GLDN GLRA2 GPC3 GPR161 GREM1 GSTA2 GULP1 HAS3 HKDC1 HLA-G HOXA13 HOXB13 HOXB8 HOXC6 HOXD11 HOXD12 HOXD13 HPN HSD3B2 HSPB6 IGFALS IGFBP2 IGSF5 INSL5 INSM1 IRS1 ISL1 JPH2 KAZN KCNF1 KCNG3 KCNV1 KCTD12 KIF5C KLF8 KLRG2 KRT23 KRT36 KRTAP13-2 L1TD1 LGALS2 LHFPL3 LIN7A LINGO1 LMO1 LMOD1 LMTK3 LRIT2 LRRC74A LY6G6D LYPD6B MAMDC2 MAPK4 MASP1 MAT1A MEDAG MEP1B MESP1 MFAP5 MGAT3 MLN MRGPRF MS4A8 MSLN MSX2 MUC12 MYBPC1 MYH11 MYOCD NAT8 NDNF NETO2 NICOL1 NOX1 NPTX1 NPY2R NPY4R NPY4R2 NPY5R NQO1 NR1H4 NRAP NT5DC3 NTN1 NTS NXF3 OASL OGN OLFM4 OR1A1 OR2W3 OR51E2 OSR1 PCP4 PCSK1N PDE11A PDLIM3 PDZK1 PHEX PI3 PITX2 PKHD1 PLA2G2A PLLP POPDC3 PPP1R12B PPP1R3G PPY PRAC1 PRAC2 PRAP1 PRKAA2 PROS1 PRSS2 PRSS41 PSCA PTN PTPRN PTPRO PTPRU PYY RAB6B RASSF10 RBM24 RBP4 RBPMS2 REEP1 REG1A REG3A REG3G RGL3 ROR1 ROR2 S100P SACK1A SCEL SCGB2A1 SCNN1G SELENOP SEMG1 SERPINB5 SFRP1 SFTPA2 SGSM1 SLC13A2 SLC14A2 SLC15A1 SLC16A1 SLC20A1 SLC22A3 SLC23A3 SLC27A6 SLC28A2 SLC2A12 SLC37A2 SLC38A4 SLC3A1 SLC4A10 SLC51A SLC60A1 SLC6A19 SLC6A4 SLC9A3 SLPI SOD3 SPINK5 SPON1 ST3GAL4 ST6GAL2 ST6GALNAC6 STOM SULT1C2 SULT1C3 SULT2B1 SVOPL TAT TDRP TEKT5 TEX101 TFF2 TGM3 THRB TIPE3 TMEFF2 TMEM139 TMEM200A TMEM252 TMPRSS6 TNNC1 TNXB TPPP3 TRIM29 TRNP1 TRPM6 TUSC3 TYRP1 UGT1A5 UNC80 UNC93A USP2 WFDC2 ZNF385B
Column: 12943_2024_2159_MOESM7_ESM.xlsx-Table_S5-Supplementary_Table_S5_Differentially_expressed_genes_in_the_left-sided_colorectum_and_right-sided_colon_of_healthy_individuals

Paper: PMC11546198
